Paper: PMC12374352
Source: Rummagene, which extracts columns of genes from supplementary tables. Genes are given as human symbols even where the study used another organism, and not in the table's order.

Column: 12935_2025_Article_3938.nxml-Table_2-Antigen_Target
Genes (5): ERBB2, GUCY2C, GPC3, DLL3, EGFR

Column: 12935_2025_Article_3938.nxml-Table_3-Target_Antigen
Genes (6): DLL3, EGFR, ERBB2, GUCY2C, GPC3, MSLN
